Source: Rummagene, which extracts columns of genes from supplementary tables. Genes are given as human symbols even where the study used another organism, and not in the table's order.

Genes (1748): COPG1 SNRPD1 MPHOSPH10 TUBB3 SLC2A1 PTPN22 PA2G4 MTSS1 MRPL49 RPL12 MYH9 DDX18 CCT2 DNAJC28 ZW10 PTPN1 G6PD CALU CATSPERD RBM15 DYNC1I2 HNRNPU RPL8 S100A16 PDS5A LPL CLGN ATP5MF ZC3HAV1 COL17A1 PHKA1 DDX47 PCID2 SRR PGD RPS6 RPL10 NAP1L1 MAPK6 PLPBP KAT2A FUBP3 BAG5 TMT1B GTF2I TGFBI CKAP4 RPL24 RAB5B TIMM44 RPL36 HNRNPA1 WTAP PCCB DDX5 SGMS2 ERAP1 MRPL18 RPL19 OARD1 MAK16 DIMT1 MOV10 MYO18A NOP53 TUBA1C PDHB MRPS35 CAPZA2 SRPK1 GTF3C3 SLC27A2 SSR1 SORL1 RBM7 CORO2A NUP93 CALML3 PRPF6 SEC22B ALDH1L1 PRSS3 POLR2E UTP3 COQ8B IQSEC3 OCIAD2 DDX21 ACAD9 HMOX1 LGALS9 TNC ZFC3H1 RAB3A SYNE2 RNH1 ZC3H4 NOC2L DOCK2 RPS29 GPNMB PPP2R5D NOC4L LMAN2L PSMC2 LAMA5 RPL37A SFPQ DHCR7 MACROH2A2 PURB SLC25A4 GBF1 HEATR3 KPNB1 KPNA3 EEF1G RBM28 CDC23 RPS14 DDX3X H1-10 ECH1 LRRC59 SUPT16H MCM7 SMC2 EFHD2 MAP1B CHMP4B MRPL16 MYO1E AKR1B10 CA12 ABCF1 OR14K1 SSBP1 UGDH CEBPG RHOA DOCK10 MVP HNRNPL TUBA8 CCT3 SUGP2 NCAPH2 RUVBL2 NR0B1 SNW1 MRPL23 RRP9 GADD45GIP1 NOL7 XRCC6 GFPT1 NOP2 NT5E SMARCA5 GIGYF2 TOP2B MRPS31 TWF1 AKR1C2 DDX55 PLAA IVL HACD3 NUCKS1 ACO2 MRPS25 STN1 YWHAQ RPL4 MCRIP1 RTN4 SEL1L RBFOX2 HADHA RPS5 MRPS14 SUGT1 RAB7A ICAM1 MRPS2 RPL22 SNAP23 RBM25 LRRD1 C16orf78 RPS2 IARS1 SLC25A13 UBE3C ANXA1 ARIH1 NCBP1 PBXIP1 ANKRD50 SLC25A22 DNAJC11 RPL10A ACTR3 EEF1A2 CEBPB PRPF40A CFL1 EGR1 MRPS28 PRC1 CBX1 RPS24 TMEM109 RPL36A MASTL ERLIN2 CCDC137 KRI1 APOD POF1B JUP RPL7L1 AKAP8 ATP6V1H RO60 PTDSS1 PDS5B PRKRA NOSIP HELLS SAFB2 EHBP1L1 FAM81A ZMYM1 NQO1 KDELR1 DBT GNL3L MYH10 RBM3 TSPO CIDEB NOC3L MMP17 ERLEC1 PSMC5 MRPL15 GPN3 ELMO2 IFIT3 RPL7 MRPS21 FARSA MRPS7 IGF2BP2 MYO1B SEC61A1 SLC25A3 RTRAF SERPINH1 SLC35F6 YWHAE CD59 PGM2L1 RPLP2 KRT19 ERAL1 RPL29 CPS1 AUP1 SKIC8 HSPB1 GPC2 PFKP PTGES3 NUFIP2 RPL35A MRPL40 QPCTL DDX17 XRCC5 TUBB6 ARPC3 SYMPK GLUD1 MRPS16 GOLGA8A EYS ATXN10 ACTR2 RNPS1 RAB18 DNAJC9 LDHB EEF2 BATF HACL2 ATP1A1 H1-3 SH3BP2 PSPC1 TRIM28 OCIAD1 HP1BP3 F13A1 PGAM5 YWHAZ MKI67 MYH14 ALDH1L2 NUDT16L1 MRPL43 TBL3 SLC25A19 MDH2 KNOP1 ARL6IP4 DNAJB6 CAPG MYO1F NDUFA5 ALDH1A3 ABHD3 C6orf47 HNRNPUL2 CYB5B SLC27A4 DNAJA3 MRPL55 KHDRBS1 GGCX TOP1 MRPL12 RBM10 ELOB MMS19 EXOSC7 RAB34 SMC3 RBBP7 GSTK1 CHLSN TMX3 CRAT CHCHD3 DNAAF5 TUFM SRSF1 PPT1 ATAD5 LAMA3 GNG12 UQCRC2 MRTO4 RPL27 MRPS34 TMEM33 WDR75 ETFA MTDH DDX24 RAB13 LUC7L3 UBR4 EXOSC1 DDX10 ATP5F1A ZC3H11A PKP3 SMC1A COPB1 RPS19 DCTPP1 PPP2R1A INA BCLAF1 BTAF1 RTN3 HEATR5A EIF4A1 EXOSC5 PHF6 C18orf21 CENPV GOLGA3 MRPL45 KLHDC10 ATP2C1 SRBD1 MRPS26 PYGB TRMT1L CLCA1 PDXDC1 RPL5 ATP5MK VAT1 KPRP HNRNPD BASP1 PPP6C ATP2B1 KDM2A ITGB1 TRIM27 NSF KIDINS220 MTFR1 NHLRC1 CUX1 COIL IPO4 RHEB MBOAT7 ACACB S100A4 CYB5R3 RCN1 PSMD7 DAZAP1 PSME1 IL22RA2 RHOG ARPC4 VCL ELOC SDC1 RPS27L TCP1 FUS AIFM1 VIRMA RNF17 PCNA BCKDHB RNF7 TMED9 COG3 RPL15 RCN2 FERMT3 CHD6 AK2 NNT PRPF19 ALDH9A1 GPATCH4 INTS11 EEF1E1 FASTKD4 TMOD3 SNU13 ARF4 GNAI2 CIRBP CIP2A PLOD1 ORC3 NAP1L4 GSTP1 UBXN4 EXOC7 SLC25A6 CTTN PIKFYVE MICOS13 NOL10 ZNF326 RRAS MYH7 BAG4 CRIP2 SERBP1 COPB2 PC SLC25A11 ASF1A PNN ATXN2L PPP2R5C RPS23 PRDX3 PPIF RAI14 DICER1 CTSG CAPN2 FAM120A SRSF5 SLC35E1 NCKAP1L CCT4 TBL2 AKAP8L KTN1 PPCS MRPS18A RPS12 ACOT9 S100A9 EXOSC2 ARHGAP40 CELA1 SRSF9 MRPS30 TOMM40 RAVER2 CCDC47 NRK CHERP YTHDF1 EXOSC10 LSM2 HNRNPA3 RPS15 MRPS10 PRPF4 ZNF512 CSNK1A1 WRN GFM2 SF3B2 SRPRB YIPF5 MTREX RFC4 AP3B1 EBP ALDH18A1 FLOT1 TRMT112 RPS3 DNTTIP2 PHF14 NAT10 DNAJC10 RPL14 TRIP12 PKP1 ITGB4 RPS18 COG4 CALML5 HM13 SNRPA1 BCAS2 HSPA5 ADARB1 RPLP1 ATR HMX1 DCUN1D5 RMP64 SP3 S100A11 CAD TST PHGDH ADAR CTPS1 AFG3L2 RPN2 RPS28 GPI IFT140 LMNB1 SF1 GNAI3 FAT1 IGF2BP3 SART1 PRMT1 PHB1 XPO7 AP2A2 NUP188 LPCAT4 CTNNB1 PNPLA6 TBP STRAP PURA WDR33 POLR1E RPL23 IFIT2 RTCB UPF1 FGFBP1 ACSL1 IQGAP1 WDR74 SAAL1 MTOR RPL30 FN1 LAMB1 DYNC1LI1 CDKN2AIP ERGIC1 TPM3 LARS1 DDB1 GRPEL1 PDIA6 FADS2 MTCL2 ENY2 RD3 TIMM50 DYNLL1 NFRKB APOOL MAZ VAV1 DOCK8 RER1 XPO5 HNRNPC MYH3 NUP133 SEC16A SUCLG1 MRPL37 XRN2 RPL13 ACADVL UTP15 EIF5A NHP2 ALDH1B1 ARV1 CCDC59 BAZ1B EIF4A3 ACTL6A SLC25A10 PNO1 LAMC1 EIF2S2 POLR1C LARP7 GNL3 PHIP HDAC2 UNC45A ELAVL1 PXN SMARCA1 HKDC1 MISP ESYT2 ARHGEF2 CBX3 ATP5PO ARPC2 NUP160 NUCLEOLIN TBC1D5 SOS2 RBM34 SFXN3 SDCBP PCBP1 EIF6 NCLN TUBB8 AP1S1 ARMC6 IFI16 PICALM RPL28 YBX1 RAB2A RBM8A HSD17B12 HMGN2 HAX1 SCP2 YTHDF3 MRPL46 SVIL ZCCHC8 CPSF4 DDOST ATP5F1B GCN1 ATP12A YME1L1 SCD P4HB IMP4 MSMO1 SRRT SUB1 PSMC6 TFB2M ALOX5 RBBP4 CHCHD4 IPO7 FLOT2 NUMA1 RPS26 KRT9 MCM2 DNAJB12 HSPG2 PCMTD1 UTP4 SLC1A5 IPO5 NVL MGST1 GPC6 PSMC4 CDK9 MAIP1 BRIX1 ATM HIGD1A CPSF2 TRMT10C HSD17B10 WDR46 UBR5 FXR1 WDR12 EXOSC3 CEBPZ PAIP2 GAPDHS RPS27 FLNA PUS7 ACAA1 MRPL32 TPR PRPF39 NDUFA10 AIFM2 RPS9 TXNDC11 MRPL42 YWHAB EIF3K PSMD2 FANCD2 JUND PES1 FXR2 SRSF4 NCOA4 SLC7A5 ACTBL2 ZNF638 SYNCRIP NAGPA ITGA6 HNRNPAB RCL1 DDX60L ATIC ZFR ALDOA FAM241B AHCY ISG15 MRPL51 CAPRIN1 TPM1 SLC27A3 RPL13A ANO3 DARS1 ERLIN1 ZC3H18 RPS16 MPRIP SEC61B ALDH1A1 TFAM MRPL28 ACADM LMNA SPATS2 ENO2 NCAPG SQOR DHX36 RPF2 PWP1 WDR3 STAG2 PPP1R12A CORO1C EEF1B2 METAP1 TMPO NONO CPT2 CETN2 PMPCB VMP1 DLAT MMAB PI4KA AGR2 LAMTOR2 IGF2BP1 MRPL50 GJC1 SRP72 BOP1 MRPL58 MYL6 RAB3B TCOF1 THOC3 SQSTM1 CPSF3 MECP2 SAFB ATAD3A DNAJA2 KPNA4 CRNN EIF2B4 KRT18 DST TUBB4B SURF6 RFC5 PRPF3 RTL9 INTS7 RBM39 COQ8A CORO1A ACSL3 APEH PUM3 TYROBP STUB1 DDX20 GRSF1 ATP6V1E1 VPS54 SPRR1B RPL6 UBTF VASP CHD1 DHX30 RBM33 TAF6L PIK3R2 HAGH SRSF3 NCAPD2 SYNPO MRPS6 PSMD3 SPTLC1 GLUL CDS2 PDCD2 LMO7 PLRG1 LAS1L SGPL1 FLNB NOP10 RRBP1 ACTN1 ENO3 NEB PDCD11 COX20 CD44 PSMD12 TSR1 TTYH3 SLC25A12 RPA2 CTNNA1 EPHA2 PTBP3 CAV1 SPTBN1 CCT6A LSM12 TMEM139 CAVIN1 RRP15 TNPO1 ACACA SSB E4F1 RPA3 RPL11 NANS TUBGCP2 ACTR5 PPP6R3 HNRNPM CD2BP2 AHCTF1 ZNF346 EBNA1BP2 PDCD6IP CLIC1 DGAT1 CNP GANAB BAZ1A NEDD4L SPTAN1 IARS2 TRA2B ZNRF1 PSIP1 RPL27A TUBGCP3 FMR1 JAK1 TSLIG3A PPP2R2A CCT8 MSH6 RPS13 SUCLA2 CAPN1 HTRA1 KRT1 IDH3A FKBP8 MYL9 PABPC1 VDAC3 SLTM HNRNPF DDX27 FASN HSPA6 FAR2 REEP5 PEX19 TNFAIP2 RPS20 UNC13B GTF3C2 KPNA6 ANPEP RFC2 RDH14 WDR82 CSNK2A1 DHX8 MRPL3 U2AF2 RIMOC1 SMG1 TAF15 STT3A TXN RENBP PDIA3 AGK STING1 DLST POGZ NKRF DKC1 RRP1 UBA1 MRPL54 SON SPTLC2 RACGAP1 DSG2 FCER1G EEF1D MRPS18C SHMT2 SRSF10 PCK2 BRI3BP VCP PSD3 NDUFA9 LNPEP FDX2 NCBP3 DDX1 NIPSNAP1 TMT1A HSPH1 EXOSC9 MTUS1 PLEKHS1 KATNA1 CYP4X1 PRORP SLC39A7 SDK1 VAV3 KRT6B PRDX1 RPS8 LGALS3BP PPIA THUMPD1 H1-0 LAMTOR5 FMN2 MICU2 RAB14 H1-5 INTS9 PHF5A CANX VAC14 MRPL4 NPM1 SIRT1 MRPL17 CNTN1 CUL5 VIM SRP9 RPS15A HNRNPR MYADM POLR1B CBX5 RRP7A GSN HADHB TM9SF3 USP36 CAPZA1 CDC37 COMT DSC1 ILF3 CPSF1 ANAPC1 MRPL48 PRPF31 MRPL44 BMS1 SND1 ABCD3 RPS11 KIF14 ABCD1 P4HA1 SLC16A3 AGRN TFRC SEC13 LTN1 SYNM ZCCHC10 YTHDF2 SNRPC FABP5 TPP2 YBX3 RSF1 MRPL39 TP63 LIMA1 PPP6R1 SNX5 MCCC1 GPAT3 RNF5 ALG1 DHX15 UTP18 POLDIP2 RPS27A H1-4 GNL2 NUP85 MAP7 SUCLG2 ATP1B1 C12orf42 GJA1 DNAJB14 SP100 LBR POLR2H TRAP1 HNRNPH2 HAT1 CS RPN1 RFC1 TPM4 LGALS1 RNF213 NOP14 NUP107 BSG RBM17 DDX52 THOC2 SET MRPL13 ALG3 MON2 PRKDC AZU1 MYOF ALDH2 SRRM2 NUDT21 TARDBP LDHA RPP38 PTBP1 THADA ITGB2 USP9X MATR3 NOL11 GPATCH8 SLC25A15 HNRNPUL1 G3BP1 H1-2 PFN1 KAT7 ACAT1 KIF1B DERL1 ATP6V1A LIPT1 VPS53 SF3B6 IFI44L SURF4 CEPT1 ACTB DAP3 CHN2 OAT MRPL22 MPST TUBA4A RBM14 ASPH CKAP5 COX4I1 COX7A2 SYNE1 NOP58 CYP2S1 ATP6AP1 PGRMC1 PML CPT1A MRPL53 TSFM CAND1 LUZP1 TKT MAP7D1 LPCAT2 EIF2B3 MRPL41 THOC6 TFB1M DERL2 MICOS10 SRSF7 UTP14A OASL ADAM12 GINS4 CCDC86 NPEPPS SAP18 SNRPF SPATS2L DDX39B RIF1 EHD4 ERP44 CSE1L WDR18 MCCC2 MAU2 MRPL14 RRAS2 TIMELESS BICD1 ALYREF CDC42 KGD4 RPS7 RBM47 RHPN1 RARS1 KPNA2 HEATR1 TEX10 CBX6 PCYOX1 RCC1 SNRPE COXFA4 NOLC1 TPP1 AHNAK2 AKAP17A PPAN COX5A SNRNP40 CCAR2 LETM1 RPS25 TMED2 SKP1 DOCK5 GPX1 CREB1 RETREG2 DNAJC7 WDR43 TMED10 HNRNPK TOMM22 SLIRP LIG3 RPS4X DMAP1 RAB1B RPL31 S100A6 CD74 PRPF8 PEX11B IFIT1 TMEM165 MRPL47 DECR1 CENPC IDH2 TRIP13 TBCD FIP1L1 DHCR24 MRPL11 CIAO2B CREBBP XAB2 NIFK UCK2 G3BP2 EXOSC6 RPL23A RRP8 AP2B1 TUBB ATP5PF RPS4Y1 STIP1 PABPN1 MRPS22 CYP24A1 DDX46 SNPH HSPA9 AIMP2 NCOA6 SRSF6 DYNC1H1 PGAM1 SRP14 SIPA1L3 DCAF13 LENG8 C1QBP XPC CTBP2 PCM1 GTF3C1 GEMIN4 QSOX2 CDIPT RPS21 MTHFD2 RPS10 PAWR NCAPG2 MRPL1 ARPC1B RNF169 TTC27 SF3B4 PYCR2 STT3B SMU1 SMAD5 DNAJC3 PCBP2 KPNA1 SACK1H MLF2 SDF4 CHTOP TRIM29 COG5 SF3B1 SBSN MRPS24 RBMX PKP2 BAG3 PPIG SLC25A5 MYO5A MRPS5 TESK2 ATAD1 YLPM1 RPS17 NOP16 STAU1 MSI2 SLC10A7 CLPX RAB1A EIF2AK2 SSR4 MYO6 DSG1 PGM3 DBN1 NUP205 MX2 LUC7L2 CHD4 RRP12 GLS NTPCR DLD INVS LRRFIP2 BANF1 PPM1G TAP1 TECR NCAPD3 APOBEC3G MRPL19 COL18A1 MRPL24 HSPD1 MYH6 ECPAS DDX6 MYO1C MRPL30 MUC19 CAP1 LONP1 ZNF518B USP3 FASTKD5 SNRPD3 MACROH2A1 ESF1 DHX37 UFL1 S100A14 UTP20 PSMD8 DPYSL2 MOGS MRPL21 PIK3CA BCKDHA UTP6 ATP5PB PSME2 SSRP1 USP24 MDN1 EPPK1 EMD RPL17 YWHAG STAT1 PPA2 VDAC1 SF3B3 KIF23 SACK1B COMTD1 CNN2 RAN SSR3 GRWD1 TOR4A ATP6V1B2 LZTFL1 MRPL33 HSP90B1 RPSA MRPL38 HNRNPA0 STOM NIPSNAP2 PTCD3 TIMMDC1 INTS14 VRK1 SPAG17 ZNF740 AKR1C3 GOLGA2 MCM3AP HUWE1 HSP90AA1 U2SURP ACTG1 RPL3 CAPZB USP39 AP2A1 SP2 LACTB ACTN4 ARFGEF1 ITPRIP DEK NPM3 PNKD ZMPSTE24 RPS3A STRA6 ITPR3 YTHDC1 ZNF281 EEF1A1 PWP2 ORC5 SMC4 SAMHD1 PCMT1 NF1 NIP7 XPO1 HSD17B11 DNHD1 SNRPD2 LSM5 MRPS18B PFKM HNRNPDL DCD RPA1 TRAFD1 RBM4 SCCPDH ATP5F1C MRPS9 ACLY STAT3 HSPA8 VEZF1 FNTA PRPF38A INTS2 LYN SFXN1 LAD1 PLEC DNAJA1 SNRPB2 ATP2A2 POLR1G UBE2G2 THRAP3 DSP MRPL9 TUBB4A VDAC2 HYOU1 RPL18A PKM COX17 SART3 CLU PPP1CC ZMYM6 SRRM1 MRPS27 EIF2S1 SLC25A24 CAT ZC3H14 ABCC1 APTX RPL18 CCT7 EARS2 BPGM DYNC1LI2 MNDA FANCI RBX1 EWSR1 TASP1 SRSF2 MTHFD1 CENPB DHX9 EFTUD2 FHL2 OTULINL GAPDH NOP9 PHB2 MRPS11 RBM42 BAG2 RHBDD2 HNRNPA2B1 STAU2 TNPO3 OGDH GMPPA AIMP1 CLTC UBAC2 ANGPTL4 SPRR1A SLC12A2 MX1 PCCA MCU MRPL27 NOL6 LPCAT1 PSMC3 IMMT ALDH3A1 INTS4 KARS1 PPIB CDC5L STOML2 EPRS1 POLDIP3 TAGLN2 RAB6A CYFIP1 NSD3 PON2 ARL1 NAMPT CHI3L1 HBE1 COPA NOP56 UCHL1 CYC1 FTSJ3 THBS1 MRPL10 TOP2A MAP4 DDX50 APOBEC3C RPL26 GPRC5A NDUFS8 GNB1 SNRPA DNAJB1 AARS2 LRP1B ASPRV1 OAS2 COQ10B GTPBP4 ALDH3A2 PPP1R9B PFKL RUVBL1 KRR1 GBP1 HSPBP1 DPM1 TRA2A GNB2 MRPS17 LMNB2 HSD17B4 HMGA1 ATRX AHNAK SNRNP200 ENO1 TOMM70 PMFBP1 TFCP2 RAB10 PIP4P1 TAP2 CCT5 SLC25A1 TJP1 MGST3 GPC1 ABCC2 SLC3A2 PGM1 EXOC4 HMGN1 SIDT1 RPL35 PRP4K DNAJC13 CASP14 UQCR10 POLR1A ABI1 SERPINB5 RRS1 RPL38 IMP3 TFG LARP1 BZW2 MRPL52 VKORC1 RAB5C ERH HNRNPA1L2 CMAS EGFR KCMF1 HELZ2 CLN6 SRP68 RANBP2 MRPL20 ANXA2 RBMS2 CHP1 ILF2 MRPS33 MRPL2 TLN1 RRP1B LARP4 S100A10 SUN1 NSA2 AATF MYO1G FAR1 CBX8 PSMC1 XPOT ZYX DNAJB11 LAMC2 RPL32 WDR36 TRAM1 PUF60 COPG2 INF2 HNRNPH3 CDC42SE2 RFC3 TELO2 CAVIN2 UQCRC1 ACOX1 CNBP LYAR TUBAL3 LAMB3 RPL21 HDHD5 FDFT1 SNRNP70 MMP14 PELP1 XTBD1 EIF2B2 SFN HSPA4 IRS1 MRPL57 RPL34 MYO1D FBL ALDH3B1 RACK1 DDX54 EIF2S3 RPL7A HNRNPH1 PRMT5 TIMM13 MLEC RALY TRANK1 PABPC4 NXF1 HSP90AB1 ACOT7 GCC2 DHRS7 MIMS1 GLYR1 DTX3L HMGA2 ME2 MYBBP1A IPO9 HSPA2 PARP1 ATP5PD IRS2 F5 MRPS23 DDX56 EIF2D SP1 GNAI1 RPLP0 LRPPRC TPI1 RSL1D1 SDF2L1 ACIN1
Column: 41467_2023_41442_MOESM4_ESM.xlsx-Full_PPI_List-Prey_Gene_Symbol
Caption: protein interactions and identify putative targets for functional genetic and pharmacological testing (Supplementary Fig. **1**)  Supplementary Data 1

Genes (210): MYO1C IDH2 MRPS31 NUP205 FDFT1 RCN2 VCL RPL35 ACSL3 CPSF1 HNRNPUL1 DNAJC7 TOMM22 DNAAF5 CTNNB1 TNPO1 RNH1 PRPF39 LAMA5 SNRPF XPOT DHX15 DHCR7 MAZ RALY ERLEC1 HNRNPUL2 ACAT1 PABPC4 SEL1L HNRNPA0 CANX MRPS27 EPRS1 VDAC2 ABCC1 HNRNPC PTCD3 SPTLC1 C6orf47 CPSF4 NCAPG2 MCM3AP ATP5MF RPN2 LAD1 NIPSNAP1 PCID2 CCT3 GBF1 MRPS22 RPL13A GLS HSPA8 ZNF326 HYOU1 ETFA CYP24A1 S100A10 DYNC1H1 PDCD2 ATXN10 HSPB1 MRPL1 HSPH1 FANCI ENY2 CALU PDS5A ILF3 GTF2I ZNF346 MMAB LENG8 PRDX3 RAN COPB1 SQSTM1 PIK3R2 LRPPRC MRPS34 MRPL4 ACO2 RPSA DHX9 PON2 ANXA2 GCN1 MRPS9 HEATR1 CPSF2 HNRNPR SF3B3 CPT1A LRRD1 CCAR2 BAG5 DDX1 UNC45A SGPL1 PCMTD1 AGRN COPG1 IFI16 TPM4 ERLIN2 CPT2 ATP2A2 MSMO1 NUP93 SIRT1 XPO5 IARS1 PCNA LRRC59 RACK1 MRPS18B TCP1 TNPO3 INF2 MRPL49 SDC1 CPS1 ZC3HAV1 UTP20 SRSF2 HSPA4 PRKDC ADAR NAP1L1 NOP9 ZFR THUMPD1 REEP5 MRPS35 EEF1D COL18A1 GPC6 CSE1L MYH10 MRPL44 SNRPD2 ALDH2 SF3B2 SF3B1 CAND1 SYNCRIP MRPL50 HSPA2 IPO7 ANO3 DNAJA1 PIK3CA RUVBL2 FIP1L1 MLF2 LAMB1 IRS2 RARS1 IPO5 BAG2 P4HB MRPL22 AKAP8L IRS1 MRPS5 UBR5 EEF1B2 SSB CRAT NOC2L CS RNF213 MDN1 PIP4P1 IMMT HADHB RPL10A AHNAK HADHA SMC4 PCYOX1 VCP IPO4 DARS1 CORO1C HSD17B12 MYH14 SUPT16H RPN1 DAP3 CCT4 TUBB4B XPO1 STAU1 SLIRP MRPS30 CPSF3 RUVBL1 SMC2 RRAS2 SERBP1 HNRNPAB ATP6V1A SVIL ILF2 PYGB DCTPP1 WDR33 MRPL18
Column: 41467_2023_41442_MOESM4_ESM.xlsx-Filtered_PPI_List-Prey_Gene_Symbol
Caption: protein interactions and identify putative targets for functional genetic and pharmacological testing (Supplementary Fig. **1**)  Supplementary Data 1

Genes (2114): NUSAP1 RAB8A COPS4 THRAP3 CEP70 RAB1B MAGOH H3C1 RPSA MYBBP1A C1orf52 EHMT1 HLTF GCC1 MVB12A STAU2 MOGS BSCL2 COPS8 SLIRP RALY NOP56 CNOT1 FUCA2 PRKACA OAT TMSB10 CLPTM1 HAUS6 HELZ2 CPSF2 HRNR TRIM32 CDC40 DNM1 POLR2C ANXA6 CTPS1 KPNA2 COPG1 SNRPB2 CDSN YWHAQ SCAMP3 GLMN DOCK7 RPL24 ESYT1 LAMTOR1 ATP5MF-PTCD1 RPLP1 CAV1 TMX1 KIF14 HEXIM1 LUC7L2 SLC7A1 DNAJC16 SLC7A5 SRRT NUP93 PSMD8 NCLN CLPB ABCF1 ATP5MG METTL13 ACO2 HADHA COPG2 DDX47 ALDH2 SUPT6H XRN2 CDC23 UQCR10 PPIL4 P4HA1 PHB2 IGBP1 TSC1 ERGIC3 MMS19 CTNND1 H2BC13 GPN1 LENG8 LDHA PSMD2 DDX17 RPS19 IGF2BP3 SELENOF DCTN1 DDX39B NOM1 DKC1 PRKAR1A G3BP2 EIF4A3 ACTC1 PTPMT1 SHROOM3 LUC7L3 SRRM1 FLOT2 DRC7 MTX1 DYNLRB1 SSBP1 SMCHD1 LRP1 DPY30 TBC1D15 AFG3L2 ENY2 SRP72 IRAK1 ISOC2 IPO4 GNAT3 HDAC2 PCBP3 FARP1 AMIGO2 HAUS3 RPS27L TRA2A LPCAT1 BMERB1 GFPT1 WDR11 DDX3Y NUP133 SNRPG GNB3 NDUFAF4 STAU1 HNRNPUL2 COLGALT1 SNRPE ST3GAL4 QKI HSD17B10 MEOX2 NEMF PSME1 CAST FABP5 SF3B3 USP24 MYO1C RANBP1 QARS1 ZC3H4 MTCH1 LBR RPL5 ALDH1A1 GEMIN6 DCAF7 PSMA5 GEMIN7 PGAM5 TCF21 GTF3C4 GIMAP1 CHERP COPS3 ITGB1 CLIC4 RAP2C PPIA ECD AGPAT5 IGF2BP2 TOP1 YWHAZ MRPL44 VPS52 ALDH3A2 PTGES3 POLE4 PPM1B EIF3E RIC8A EIF6 FBF1 WDR26 CISD1 BCAS2 CKAP4 KRT23 CALU PBRM1 RPN2 COG1 PSMD7 MT-ATP6 ANK2 AP2S1 ATP6V1H KNTC1 M6PR FMR1 SSR1 HELLS DNAJB5 KRT1 CDC5L ATP5PO NOP10 SLC25A4 RBM4 PIK3R1 NARS1 RBBP4 TFB1M HNRNPH1 PSMB6 PPP6R3 HAX1 ERCC6 LARP7 CSTF2 TMED1 NUP160 RPL18 SF3B1 CAPZA1 RPL37A DHX8 SREK1 TGM2 OBI1 RETSAT NOP14 PDCD6 YTHDF2 RPL35 TUBB2A LRRFIP2 DDX20 MYL6 MTPN OS9 VMA21 NEDD8 IPO7 ZNF346 ANKHD1 LACTB PPP2R5C ETFA YWHAB DCTPP1 SECISBP2 CALML5 EARS2 DYRK1A KCTD5 UTS2 MAPKAPK2 HM13 COPS6 THOC3 GLYR1 RAP1A SLC27A4 PPP2CA GFAP VCP ERLIN2 STK3 BHLHE40 SPTB DSG1 NR2F1 SEC61B NAT10 SMC3 SDCBP SYNCRIP TCF25 ZC3H18 MYH9 POLR2I QSOX2 TRIM66 NUP205 MAGED2 GNAS SUB1 RBM10 UBAC2 MICU2 HEATR3 KRT8 ATP5F1C RBM8A SF3B2 TXN SLC1A5 SSNA1 RBMS2 USHBP1 EHD2 CASC3 MRPS31 H2AC21 SON RRS1 GABPB1 ANGEL2 ARL1 DNAJA4 PABPC1 TTI1 CHMP1B ELP1 FANCI MYH10 CPS1 EIF2B1 AFAP1L2 GLRX3 ARF3 DARS1 GPC6 CPSF6 PSMA7 NACA TIMM50 DDX21 RCN2 PGRMC1 LAP3 MRPL13 COPA DSP PYGL ELAVL2 PIP CPSF4 SUGP2 GANAB MYEF2 SCRIB RPN1 KIAA1143 CIAO1 ERAP1 CUL2 PSMC3 CAPZB PPP1CC WDR18 GTF3C3 H2AC1 AFF4 ANXA5 INTS2 MKI67 MRPS34 RINT1 XPO4 WDR5 UBE2M RBM4B ARSL ABCC2 EXOC7 PFKFB2 SSB ORC3 ACADM OCIAD2 CAPN2 SAC3D1 DNAJB4 MAGEA6 RNPS1 PIP4P1 CBX5 STOM CDIPT SRSF4 SRPRB CLIP1 GRIN2A NUP188 CS CBS HAT1 BRAT1 STK11IP APOL2 RANBP6 RRAS2 KHSRP SLC16A3 PPP1CA PSMB2 TMED2 DDX55 MRPL12 FANCD2 PSMD9 GDI1 TOP2A TUBA8 TPP2 ATP5F1B TP53 STK38L PCDHB12 TPM2 GFPT2 PPIH EIF3H H1-2 NDUFA9 HIGD1A ZMPSTE24 HSPB8 SRRM2 GNAI2 DNAJB6 RPL11 IMMT GRSF1 MZT2B MCM6 TUBA1C SERINC1 YBX1 RAD23B DNM2 TAGLN2 LANCL2 SNRPD3 OCIAD1 CPVL KPNA5 SRC PVR USP10 TM9SF1 HMGA1 HECTD1 CLPX EIF3B SEMA6C PGK1 AKAP8L HLA-B NCBP2 PCMT1 TPM1 MRPL58 CCDC8 NCAPH2 CAP1 YIPF6 SAV1 LAMTOR5 TRAF2 DNAJB11 GPI RPS11 VAC14 THUMPD1 DNAJA2 NUS1 ATP1A1 CYC1 BMS1 SIAH1 MRPL53 PABPC3 AHNAK2 MTOR CCDC47 LRRC59 MTERF3 CCDC33 TRO CHMP6 DNAAF5 TMEM165 TRAPPC14 PUS7 NARS2 CERT1 DDX18 TRIM41 PPP2R2A ATP5F1A IQCB1 TBCD TRAPPC2 TRABD UROS TMEM258 MOV10 MCM5 RAB14 RAB9A DYNC1LI2 HSD17B11 POLR2E CPSF1 DBN1 ARFGEF1 TSLIG3A RBM39 MRPL15 GOLPH3L SIRT1 TIAL1 CHD4 MYO1B TUBGCP3 FAM76B PRC1 DNMT1 SEC61G COG3 PPIE DOCK8 BLZF1 PLIN3 GGCX PSMD3 ALDH18A1 OTULIN KRT2 SLC38A9 GLS RPL29 TMX3 CCDC88A EIF3L NT5DC2 MCM4 SNRNP70 TASOR CNN3 TM9SF3 MRPL22 ACTG1 TRAPPC5 YBEY SRBD1 UBE2I IRGC CCDC172 ATP6V0D1 RPS2 YWHAH RPL37 USP15 CSDE1 USP11 ATAD1 CTBP1 ZCCHC3 HMOX1 PFN2 USP9X TUBA1B KRT27 TRAPPC3 EIF2B2 RUVBL1 ALDH1L2 RPRD1B FLII RTN4RL2 RNF5 BCAP29 CKAP5 RNH1 GNG5 PNN PDCD6IP RPS3A TJP1 KRT18 UBE2G2 SF3B4 ZRANB1 PI4KA PEX14 ATP5PD VIM KRT80 BANP SUPT16H EIF2S3 NCBP3 ZMAT4 DDB1 HSP90AB1 IMPDH2 PFN1 PRPS1 RAB11B CAPRIN1 AP2M1 MAP7D1 HEATR1 PSMD11 H2BC21 SDHA DDX5 CTNNA1 CPT1A IPO11 LZTS2 CSTF1 PRSS35 MRPL50 JAK1 TRMT112 PDCD2 CAPZA2 PHF6 ZFP36L2 TRAPPC4 SAP18 DYNLL2 SLC25A24 IGF2R OPA1 CCT7 PTGES FRG1 CLUH ARHGEF10L SPIN1 UBE2O XRCC5 RASGRP1 RCN1 ATP1A2 SRSF7 HBB EEF1G PSMC1 COPS2 MRPL9 GPD1L ACAD9 CLTA EIF3M MAP1A CSTF3 PDIA3 ELOB DNM1L TIMM23 FARSB RBBP8 HACD3 ENO1 GEMIN8 ALG1 DPM3 RCC1 XPO5 CDK13 NIPSNAP1 SART3 ABRAXAS2 NID2 KPNA6 COMTD1 ATP12A ABCC1 U2SURP S100A9 NCAPD3 RPL36A YME1L1 FUS DYNLRB2 SRP14 HSPA2 PIK3R2 ITGB5 CHD5 RPL17 ISY1 CCN1 TTN PEX3 QTRT1 AHNAK UNC45A AHSA1 RPL28 DDX39A GBF1 GGA3 RPL32 CCDC178 LAS1L WDR33 AKAP11 RIMS1 ARHGEF2 XPO6 LARP1 MRM3 PLOD1 SRPK2 HOOK3 NUTM2F TUBB4A MRPS18B HNRNPL ACAP2 RAP1GDS1 G3BP1 HSPA5 RPL6 CDC123 TARBP1 FASTKD4 FLNB COQ8A EFTUD2 ABCF2 ACTN1 ARF1 WDR62 THEM6 PCCA PTCD3 RC3H1 MLH1 PPP2R1B NSDHL CCDC25 KRR1 PSMA4 ETAA1 RPS9 DCAF16 EIF3G PAIP2 PEX19 SF1 STAT1 TRIM5 RAB11A SLC30A1 CDC42EP1 CANX FAF2 CALM2 CERCAM H2BC8 UNG PSMD14 HNRNPF SRSF6 GTF3C1 AGPS DNAJA1 COXFA4 APPL2 RPS5 ATP2A2 PNKD KPNA4 GPAT3 KARS1 KPRP RAN RFC3 DHCR24 TRIM25 BAX RPL35A KLHDC7A RAB5C NAP1L4 DYNLL1 SCD KDELR2 SEC22B HMGN2 ANKRD28 FADS1 DHX9 URB1 STT3A RPL12 DDX23 SRPK1 PGAM1 ALYREF HBA2 HCCS EDC4 SLC2A1 VARS1 SPINDOC SEC13 NUP210 MSN ACIN1 SMARCA5 CLINT1 PFKP PLCD3 ESS2 BBX GNPAT TRIM21 EPPK1 NEK5 RPL4 SPEM1 KRT10 SIL1 HCFC1 RPL27 MRPS18C PRPSAP2 RPL3 MAP1B ARPC4 SLC7A11 ATP1A3 KPNB1 COX11 RAC1 TYMS UBXN1 NCAPG2 PDS5A EDEM3 AKR1B10 ARHGEF19 NUP107 SNRPB ITGA3 EEF1A1 HSPA1B HAUS5 RPS27A SRSF1 PREB UTP20 FKBP8 TIMM8A RTN3 ANXA1 DHCR7 FNDC1 ATP5PB NT5C2 HNRNPR RPL30 PHGDH SRP9 SLC25A10 PRDX2 PLD3 TNFAIP2 ROCK1 LARS1 STUB1 CAPN1 TRAF1 SEC62 ZC3H11A RARS1 TTC16 PTMA RPL23A DDX41 NUDT21 RASGRP4 AGRN FAU IGF2BP1 RPS18 EEF1A2 ZNF503 IVNS1ABP SLC25A5 BAG2 ARMC9 NDUFA8 CCAR2 TIMM17A CREB3 EIF2S2 MBLAC2 HSPD1 ERLEC1 ACOT9 PTCD1 FKBP5 POLR2B RPL34 RPL14 ATP5MK AKR1C3 NPM3 NMI PARP12 HNRNPA0 RAB10 ELAVL4 CBLL1 TBC1D4 LGALS1 SMC2 RFC1 YWHAE NDUFS7 ATP5PF GMEB1 SERPINE1 TRIR DNAJC3 ACBD3 UGDH FXR1 RIMOC1 PTBP3 ITPRIP SF3B5 TMEM184C GNB4 MTAP CPSF7 PIK3R3 MRPS15 FAM241B NOC2L NCKAP1L MTHFD1 PLIN2 PRPS2 STOML2 ANAPC7 DCUN1D4 NFIA SLC5A6 LDHB ANXA2 COG2 PSMB7 POLD3 PAIP1 NCAPH PPP1CB RPS16 PNMA1 UTP6 RPS3 RPL13 PMPCB TNPO2 RBBP7 COPS7A MTREX MRPL41 RBM14 FASTKD5 DHRS7 HLA-C RPL15 QPCTL AMBRA1 KRT19 SMARCC1 MAT2A SMC4 TUFM CEP78 CCT5 SCYL2 IRS1 HNRNPA2B1 ASPM ACAT1 EXOSC8 KEAP1 MAPKAP1 LRRD1 VBP1 NOP58 HLA-A GLUD1 TRIM28 S100A4 COMMD9 SAAL1 SNRPD1 PSME2 RPL8 ZC3H15 MTPAP UQCRH EGFR TBC1D2B HYOU1 RPS26 CNOT12 UFL1 GLG1 RBMX SRSF5 RPL7 XPOT VPS28 GBP6 ETF1 SLC3A2 DNAJC7 KRT24 KRT20 MYL6B CARM1 C1QBP UTP15 ZCCHC2 ZDBF2 SPNS1 GCDH VPS18 EIF2S1 MFN1 TTC27 PHF5A PTPN1 CNP LMNA PKM SCO2 HNRNPU TUBB4B PRPF19 MAST4 IQGAP1 PHB1 INF2 SNRPA1 EIF5A RBFOX1 UBA1 EIF3I USP22 TBL2 GADD45GIP1 RPS12 SERBP1 S100A10 STRN3 IPO5 RACK1 EIF2B5 PTRH2 TPR AHCY PPP2R1A PFDN6 PRPSAP1 EIF4G3 NDUFA10 CRAMP1 TMEM263 TIMM23B CCT2 PPA1 POLDIP2 ERH TMEM245 RPLP2 RPS21 PSIP1 PFKL PGRMC2 AASDHPPT MRPS16 SERPINH1 SVIL SNRNP200 POLR2H NOLC1 GALK1 PSMA1 KRT6B PLEC ACTR1A RPL36 PCYT1A CPSF3 HMGB1 POLR2L RIOK1 TAF15 ADNP KNL1 MEN1 NKRF PCNA TRA2B CYBA CHCHD3 PYGB SGTB CSE1L DYNC1LI1 RFC4 PRPF31 PPP6C PLTP H2AC18 ANKFY1 ALB HNRNPUL1 ATP2B1 PPM1G SLC39A7 RSBN1L BIRC6 FXR2 FDPS MARS1 ELOA DNAJB2 MTHFD1L BUB3 RHOT2 IQSEC1 MCM3 PSMA2 DAZAP1 NTPCR RBMS1 CYP24A1 UGGT2 RPL7L1 PSMC2 PPP2CB CWC15 LAMB1 DSTN DNAJC9 NOP2 ZFR MRPS27 IRS4 KCMF1 ASAP1 BAG3 RDX TIMM44 DDX1 AARS2 COPB1 SETBP1 RPS7 ATP5ME H4C1 COG7 NOTCH2 SLC1A3 SDF2L1 ATP6V0A1 MMAB MRFAP1 CUL4A SLC25A22 ZNFX1 EIF2B4 MRPS2 H1-10 DARS2 CCT6A UBAP2L CHTOP PARP1 CDC42 MRPL38 RPLP0 ELAVL1 FYTTD1 VKORC1 RPS8 MRPL24 MAT1A GOLGA4 AP2B1 COQ8B GOLGA2 PCYOX1 ESYT2 CBX3 RPS23 HAUS8 EXD2 U2AF2 DEK PRDX6 FAR1 COG6 TUBA1A COL18A1 PRPF39 MAPK9 MLF2 MSMO1 ARFGEF2 RPL18A NLRX1 PRMT5 EEF1B2 RPS15 VPS51 RPL13A LGALS3 EZR CTTN UCK2 MRPL10 COG4 ADAR AGK FANCA PABPC4 NIFK OLA1 HNRNPAB HJURP PEX11B CIAO2B VTN KIF11 NPM1 STK38 ABR ICMT CAND1 C8orf33 MRPS7 MT-CO2 HNRNPDL PRKRIP1 CSRP1 TPM3 ILF3 FRYL ALDH1A2 CAND2 ATXN2L HADHB TRUB1 WAPL HSPA8 SAE1 PON2 COPRS DDX46 NQO1 SUPT4H1 OR4A15 RUVBL2 NUP62 ADRM1 MRPS35 XRCC6 ORC5 HMOX2 TCP1 UAP1 SLU7 MVP POLR2J API5 TSG101 TRIM4 SSX2IP IMPA2 PABPC4L TRIM27 AARS1 FBXO2 MAN1B1 TUBB C17orf75 HUWE1 KHDRBS3 DPM1 GPN3 AGTRAP ATG9A VPS37B RPL23 MARCKSL1 DNAJC11 MIPOL1 ACSL3 SLC16A1 DUSP9 UPF1 ZNF326 MRPS14 SLC25A29 DVL3 HNRNPM PSMC4 SEC63 FUBP1 HNRNPH3 TCF12 SLC25A1 NUBP2 SIKE1 NOP9 PPIB CRX PRR14L LARP1B SSR3 TFB2M FKBP10 YWHAG TPP1 ABLIM1 DSG2 ALDH1B1 SPTLC1 UBR4 UBL4A RO60 MRPL47 HSPA4L ATP5F1E DIMT1 TFRC TIMM21 ARMCX3 FUBP3 ABCE1 GDI2 MAP4 SLC25A11 RRBP1 ACAD10 KNSTRN H1-4 HNRNPC TUBGCP2 NCBP1 ADSL UBTF SPTAN1 ARHGEF28 SNU13 MRTO4 BZW1 SFXN4 ANO3 HPCAL1 CBFA2T2 HNRNPK MSH2 FIS1 PRAF2 TMED9 B3GAT3 GTPBP4 MRPL11 TXNDC5 HSPB1 TIMELESS GLYAT TIMM8B SMARCA4 SLC25A40 SRSF8 TIMMDC1 LUC7L CFAP20 AKAP8 CAPN7 MRPL19 C11orf58 SPAG5 PCID2 PHAX TNRC18 TPM4 FAM81B DHX38 MAGT1 CAVIN1 GEMIN4 PSMC5 SNRPA ACLY TARBP2 GSPT2 TRUB2 PURB EXOC2 VDAC2 NUFIP2 PIK3CA PCMTD1 IPO8 SQSTM1 EIF4E DENND5B SF3B6 PRKRA AAR2 MRPL18 HOOK1 SLC2A12 ATR NISCH TPI1 INIP HSPA9 KCTD17 HSPA4 ZNG1A S100A7 ACTA1 TSR1 HDLBP TOP2B MRPS5 UQCRC2 E2F7 TIMM29 FITM2 NDUFS3 HSDL2 GPRASP2 HMBOX1 GFM1 SLC25A6 CIP2A TNPO3 TMED10 BANF1 RBM17 KPNA1 AP2A2 ALDOA DERL2 ACSL4 KCTD2 CLNS1A FAM114A2 QSER1 RIF1 EIF3D HSD17B12 TMPO PPP3CB TACC1 ARF4 ARF5 SND1 RICTOR FLG COA3 ST13 ELMOD2 NCAM1 TMEM86B DYNC1H1 RANBP10 MIGA2 RAB3IP TESC RTCB S100A6 ABHD12 HNRNPD KIF5B RBMXL2 CTCF HSP90AA1 SEC16A PRPF8 RAB5A AMD1 IPO9 HNRNPCL1 SNRPF DSC3 FLNA DNAJB12 RAB1A RPL10A MDN1 WIZ NCDN MTDH MRPS33 GPS1 RFC5 SEC61A1 STRAP CDK2AP1 GCN1 KHDRBS1 YBX3 KRT73 HSBP1 ZW10 CMTM5 SLC9C1 PSMD1 SDF2 RPL7A MRPS11 COPB2 LAD1 BAG6 H1-5 MCM7 RPS13 DLAT RBM3 EIF4G1 SNRPD2 RTN4 LARP4B CALR FER1L6 LPCAT4 LEKR1 PSMD12 IKZF3 MRPS17 PABPC5 TMEM33 MYH14 SMN1 RPS24 G6PD SRSF10 MRPS9 CNIH4 SSBP2 PLS3 ABCD3 EIF5B PFKFB3 KRT7 THOC2 RAB13 LAMA5 BPIFB1 ARMC6 COMT BTF3 PHC2 COX5A NDUFA13 DDX24 GTF2I KIF5A MOB2 PARP4 OGT CDC37 MAZ PELO DHX37 ZNF644 DLST PKP2 CTBP2 GRB2 MYL12A ECPAS PPFIBP1 RPS4Y1 EBNA1BP2 KRT5 CLIP4 DDOST PSMC6 PA2G4 CTSD CIT NDUFS2 HKDC1 SLC25A13 NUP85 KPNA3 PLOD3 H2AZ1 RPS15A SLC25A3 EIF2B3 CRAT SEPTIN1 VAPB CPT2 PDIA6 ACTN4 AIFM2 TRAPPC6B HACL2 CUL4B RPL26 RPL22 LANCL1 SAFB STX5 UBE4A RPS28 EIF3C LPGAT1 BASP1 TMOD3 MATR3 LGALS12 CDC42EP4 MYCBP EFHD2 RPL10 RPS17 TUBB3 TAF9 CFL1 CAD NDUFS8 SACK1H UGT1A1 EIF4B EIF5 COPS5 MRPL1 UGT1A9 ILF2 TOMM70 RPL10L GPX8 TRAPPC10 OXA1L P4HB BDH1 SIPA1L2 RBM28 SLC29A2 ACTR2 GEMIN5 RARS2 CBR1 S100A2 HIGD2A CCT8 LSM14B ANK3 EXOC1 PAICS RHOG SRSF3 MACF1 GTF3C5 GART CYFIP1 SRSF9 POLR2D CHD3 SMTN MRPL17 LTN1 PABPN1 UCHL5 NCAPG NSF EEF1E1 GRN TUBA4A SDHB TCOF1 HNRNPA1 RAB18 SAMHD1 LRPPRC NCAPD2 GARS1 AIFM1 IFI16 DNAJA3 MRPS22 KRT9 GEMIN2 AIMP1 POLR1C NUDC RBPMS SLC4A2 H1-3 BRD8 HSPBP1 PNPLA6 MAD2L1 PRDX3 RPL22L1 NAPG GAPDH RABGEF1 TIMM17B TMSB4X GNL3 SSRP1 TOMM40 ARHGEF10 CCT4 CLGN MAGED1 TMEM11 AGL U2AF1 SQOR RTRAF DDX3X ATAD3B FAM120C LGALS3BP MRPS10 HSPH1 C1orf35 GOLPH3 LNX2 RBFOX2 CCP110 NELFB SSR4 EIF3K CCDC124 RPL21 P3H1 FASN MRPL23 HSPA1L GRWD1 EEF2 APMAP UQCC6 ARFGAP1 NCOA5 AAAS ARL8B TRIP13 TUBAL3 EEF1D CTSB ACTBL2 ANTXR1 C3orf62 LETM1 PABPC1L RPL27A ATP6V1A CIRBP MON2 RAB3D SRSF11 PCBP2 CORO1C NSUN2 SDCBP2 DCUN1D5 FDFT1 CRIM1 NUP153 TFCP2 RHOF KRT72 TMED3 SPTLC2 RSL1D1 LYPLA1 DCD RAB32 MLLT11 MRPL4 CCDC42 HAUS7 COPS7B CEP170 PPP6R1 DYM HNRNPA3 ATP5MF IDH3A PDPN BCLAF1 FLNC PFKM SF3A2 ATP5F1D OSMR MLEC CDK1 WDR77 MRPS26 NAP1L1 MAGEA11 ZC3HAV1 CCT6B PLAC8 DHX36 DNAJC10 ANP32B EIF2AK2 DRG1 CETN2 COQ5 TAP2 ZBTB34 RPS6 ATRN ZBTB25 PRDX1 MRPS21 PMPCA BYSL S100A8 PSME3 H1-1 XPO1 SNRPC HSD17B4 H3C14 FOCAD GNB2 POLR2G TTC12 RPS20 UQCRC1 C6orf47 UGGT1 SRSF2 PPP2R5D RPL19 HPS6 YTHDF1 NOC4L NRF1 MBOAT7 MRPS28 STEAP3 PSMA6 KRT35 PWP1 PUF60 REEP5 CCDC12 ODAD2 TMCO1 ATXN10 LARP4 PKP3 EID1 JUP H1-0 CALD1 PSMB5 FLOT1 ZCCHC8 CD99 MCM3AP NONO BZW2 RPL38 NCSTN NOP16 PDIA4 ASS1 EFCAB7 DNAJB1 CHP1 EMD TOMM22 RPS25 RPGRIP1 SEL1L CDC73 PRDX5 SDF4 AKAP12 PSMB4 ZNF281 MAP2K3 HNRNPA1L2 PNPLA2 FIP1L1 STIP1 SAFB2 C1orf94 H2AC13 RPS29 MLF1 ATP1B3 PJA2 PSD3 ZAP70 UGT1A6 IRS2 EIF3A SLC38A1 NHP2 PEX5 ATRIP EPHA2 XPO7 PSMD6 INPP5K PRSS1 MRPS30 CLN6 S100A11 PYM1 CDC45 MPI GJB2 CAPNS1 TUBB6 BAG5 RPL31 CRYAB MTCH2 HSP90B1 INTS3 RPL9 TTC13 GPATCH4 TNPO1 RING1 NPC1 VCL MRPL49 YAP1 LONP1 DHX15 CLU EEA1 POP1 ERAL1 SDC1 UQCRQ COG5 UBR5 LMNB1 DDX6 ACTB RPS4X VDAC1 PDK3 SNW1 ATAD3A VAMP7 PMS1 TRAPPC9 FASTKD2 CTNNB1 ARHGAP21 DAP3 STRBP KRT14 AATF CLTC PSMD13 SURF4 NDUFA5 IARS1 PLXNB2 FAM120A STRN MARCKS PPHLN1 SGTA CCDC88C SKIC8 PSMB1 TRIP6 PSMD4 MAP1LC3B S100A1 DYNC2I1 LASP1 DVL2 SP100 HNRNPH2 NRAS SKP1 GRPEL1 RPS14 RCC2 CALCOCO1 TRIP12 CBX1 EIF4A1 SYPL1 MDH2 DSCAML1 THADA SEC31A WDR6 MRM1 FBL RNF213 SPC24 SFXN1 TARDBP ARHGAP33 MICOS13 ADRA2C RBM25 CCT3 MRPS25 PASK RRP1 ATL3 SPTBN1 GATAD2A TLN1 CRKL PAK4 PSMB3 MEPCE LTV1 POLR2A ANGEL1 RBM27 PRPF40A NASP PURA MRPS6 DHX30 AKR1B1 ARCN1 PNO1 ATXN2 ZMAT3 HDAC1 PCBP1 GNB1 HK2 ITM2B CNBP NPEPPS SLC25A19 VPS4A TELO2 MRPS23 H3-3A PDHB RPS27 RNGTT HSPE1 BCAP31 GMCL1 SMU1 EPRS1 CTNNAL1 FKBP15 MTA2 MAGEA12 TECR LUZP1 UPF3A CHCHD4 ODR4 ECH1 NUCLEOLIN UBE3C ATG101 PLRG1 PTBP1 INTS1 SFPQ AIMP2 SGPL1 CERS6 TOR4A VGF COL4A2 MSH6 PRKDC KCNRG GID8 ZBTB44 BTAF1 KIF1C KIAA1671 RPS10 IDH2 EIF3F HK1 NME2 BSG ZWILCH
Column: 41467_2023_41442_MOESM4_ESM.xlsx-InteractingProteins_By_Study-Gene
Caption: protein interactions and identify putative targets for functional genetic and pharmacological testing (Supplementary Fig. **1**)  Supplementary Data 1

Paper: PMC10533562 (part 3 of 4)
